Source: Rummagene, which extracts columns of genes from supplementary tables. Genes are given as human symbols even where the study used another organism, and not in the table's order.

Genes (215): ABLIM1, ACAN, ACR, ACVR1B, ADGRA2, ADGRA3, ADGRF4, AGAP6, AHNAK, AHNAK2, AIFM3, ANKUB1, ANLN, AP5Z1, APOA5, AREL1, ARHGEF37, ARID2, ATF7IP2, ATP8A1, ATXN1, BACE1, BPIFA3, C10orf120, C21orf58, C2CD4B, C5, C9orf50, CA3, CEACAM16, CELSR2, CEP72, CES1, CHRNA7, CIC, CIDEC, CMYA5, CUL9, CYP2A7, CYP2F1, DCANP1, DDHD1, DEFB125, DEFB129, DHX37, DNAH12, DNAH2, DOCK10, DOP1B, DRC3, DYNLT5, DYSF, EARS2, ECHDC3, ENG, ENO3, EPHA10, FBF1, FCER1A, FIBIN, FOCAD, GANAB, GP6, GPR142, GRTP1, GSTO1, GTF2I, HAPLN3, HCLS1, HIP1R, HK3, HLA-B, HMGCL, HMGXB3, HPSE, INTS1, IRX6, KCNJ10, KIAA1549, KIF26A, KIR2DL1, KIR3DL1, KIR3DL2, KMT2D, KRT4, KRT6B, KRTAP1-1, KRTAP1-3, KRTAP10-2, KRTAP19-7, KRTAP4-9, L1TD1, LGI3, LIPF, LMO7, LOXHD1, MAGEC1, MAPK15, MAPK7, MDN1, MGA, MGP, MKI67, MMP7, MRFAP1L1, MROH2A, MST1, MUC16, MUC20, MUC5B, MYH13, MYOM2, MYOM3, MYOZ2, MYPOP, NBAS, NBPF3, NBPF9, NBR1, NCOR2, NEB, NEUROG2, NLRP3, NMS, NOS3, NPIPA1, NPIPA5, NPIPB2, NUTM2F, OASL, OR11H1, OR2L5, OR2T27, OR2T29, OR2T35, OR4A15, OR4M2, OR8J3, ORM2, OVGP1, OXCT2, P3H1, PAF1, PALD1, PCDHA4, PCDHB3, PCDHB7, PCDHGA6, PCDHGB7, PCK1, PCLO, PDPN, PDZK1IP1, PIGX, PLA2G4C, PNLIPRP1, POTEE, POTEF, POTEI, POTEJ, PPP1R13B, PRKDC, PRPS1L1, PRR23D1, PRSS3, RAB6C, REEP5, REG3A, RIMBP3B, RNASE3, ROR2, SACK1D, SCIN, SDK1, SELPLG, SERINC4, SIGLEC12, SLC22A10, SLC22A2, SLC25A5, SLC26A9, SLC6A13, SLC7A14, SNUPN, SPAG8, SPATA31F1, SPDYE2, SSTR3, STAU1, SUN1, SVEP1, TAF1C, TAS2R8, TBXAS1, TCAF2, TMC3, TP53, TRIM22, TTLL5, TUBA3D, USP17L18, VCF2, WFS1, XCR1, XIRP2, ZDHHC11B, ZNF107, ZNF28, ZNF319, ZNF543, ZNF587, ZNF705G, ZNF717, ZNF83, ZNF98
Column: 12885_2025_15495_MOESM4_ESM.xlsx-High_frequency_mutation_gene-Gene_knownGene

Paper: PMC12870517
